Paper: PMC10902845
Gene lists read by software from the paper's tables and supplementary files (Rummagene). Names were converted to human gene symbols, whatever the organism studied; row order is not kept.

Column: fgene-15-1343094.nxml-TABLE_2-Gene
Genes (8): NAGLU, SGSH, IDS, GNS, HGSNAT, ARSB, IDUA, GALNS
